Paper: PMC12371116
Gene lists read by software from the paper's tables and supplementary files (Rummagene). Names were converted to human gene symbols, whatever the organism studied; row order is not kept.

Column: 41598_2025_13703_MOESM5_ESM.xlsx-t8_tf_ENCODE-TF
Genes (63): ARID3A, ATF1, ATF3, BACH1, BHLHE40, CEBPB, CEBPD, CTCF, CUX1, E2F4, E2F6, EBF1, EGR1, ELF1, ELK1, ETS1, FOS, FOSL1, FOSL2, FOXA1, GATA1, GATA2, GATA3, GTF2B, IRF1, JUN, JUND, MAFF, MAFK, MAX, MAZ, MYBL2, MYC, MYOD1, MYOG, NFE2, NFYA, NFYB, NR2C2, NR2F2, NRF1, PAX5, PBX3, RELA, REST, RFX5, SETDB1, SP4, SPI1, SRF, STAT3, STAT5A, TAL1, TBP, TCF3, TCF7L2, USF1, USF2, YY1, ZKSCAN1, ZNF143, ZNF274, ZNF384

Column: 41598_2025_13703_MOESM8_ESM.xlsx-miRNA_TF-geneName
Genes (9): ARID3A, BACH1, CUX1, E2F6, IRF1, NR2C2, PBX3, REST, STAT3

Column: 41598_2025_13703_MOESM9_ESM.xlsx-PPI_hub-Name
Genes (66): ARID3A, ATF1, ATF3, BACH1, BHLHE40, CEBPB, CEBPD, CREBBP, CTCF, CUX1, E2F4, E2F6, EBF1, EGR1, ELF1, ELK1, ETS1, FOS, FOSL1, FOSL2, FOXA1, GATA1, GATA2, GATA3, GLB1, GTF2B, IRF1, JUN, JUND, MAFF, MAFK, MAX, MAZ, MYBL2, MYC, MYOD1, MYOG, NFE2, NFYA, NFYB, NR2C2, NR2F2, NRF1, PAX5, PBX3, PSAP, RELA, REST, RFX5, SETDB1, SP4, SPI1, SRF, STAT3, STAT5A, TAL1, TBP, TCF3, TCF7L2, USF1, USF2, YY1, ZKSCAN1, ZNF143, ZNF274, ZNF384

Column: 41598_2025_13703_MOESM11_ESM.xlsx-scRNA_Cell_marker-site
Genes (40): AZU1, CAMK4, CD163, CD27, CD3D, CDH5, CLEC4C, CLEC9A, COL11A1, CPA3, ELANE, F5, FCGR2A, FCRL1, FGFBP2, GZMK, IGLL1, KDR, KLRD1, KLRF1, LILRA4, LUM, MMP9, MS4A1, MS4A2, MS4A7, PDGFRA, PHEX, RGS5, SIGLEC15, SPINK2, TACSTD2, TBX2, TEK, TFR2, TNFRSF13C, TNFRSF17, TPSAB1, VPREB1, XCR1
